Gene lists read by software from the paper's tables and supplementary files (Rummagene). Names were converted to human gene symbols, whatever the organism studied; row order is not kept.

Genes (54): EIF2AK4, ATP7A, RIOK1, MAP3K20, MAP3K13, CDK20, SLK, CDC5L, CDK10, MAPK7, ATR, SIK2, MOK, PASK, CDK11A, NEK8, MAP2K5, SMG1, MARK1, BMP2K, MAPK3, NEK10, MAK, MAP2K1, CDK12, NEK4, PLK4, SPG21, CDK8, CDK7, CHEK1, SIK1, NEK2, RIOK2, NEK1, MAP4K5, MSN, DYRK1A, LIMK1, MAP3K2, GAK, DYRK2, NEK6, ZHX2, MAPK15, CIT, PRKDC, NIM1K, PLK1, MAP2K4, SNRK, STK16, MTOR, ATM
Column: gb-2013-14-2-r15-S5.XLSX-predictions_resolved_manually_e-Subfamily
Caption: loss in the lineages leading to metazoans, choanoflagellates, and fungi (Figure 2; Additional file **5**)  Additional file 5OrthoMCL ortholog clusters predicted to be present in the ancestors reconstructed in Figure 2  Click here for file

Paper: PMC4054682
